Paper: PMC5801825
Gene lists read by software from the paper's tables and supplementary files (Rummagene). Names were converted to human gene symbols, whatever the organism studied; row order is not kept.

Column: mmc1.docx-1-Illumina_Gene_ID
Genes (164): ACO1 AKR1C4 ALDH1A3 ANGPTL4 ANLN APOBEC3B ASF1B ASPM AURKB BIRC5 BRI3BP BST2 BUB1 CACNA1I CCN2 CCNA2 CCNB2 CD38 CD68 CD74 CDC20 CDC45 CDCA3 CDCA5 CDCA8 CDKN3 CEMIP CENPK CEP55 CMPK2 CTSL CXCL9 CYP1B1 CYP24A1 DHCR24 DIAPH3 DKK1 DLGAP5 DOP1A DTL DTNA DUSP6 ESM1 F3 FABP3 FLRT3 FOXM1 GBP7 GCA GINS2 GMPR H2AC18 H2AC19 H2AC20 H2AC21 H2AC25 H4C3 HADH HAS3 HEG1 HELZ2 HES4 HJURP HLA-DMA HLA-DMB HLA-DPA1 HLA-DRA HLA-DRB1 HLA-DRB4 HMMR HPSE HSD11B1 HSPE1 IFI27 IFI44L IFI6 IFIH1 IFIT1 IFIT2 IFIT3 IGFBP7 IRF7 ISG15 ISG20 KIF11 KIF23 KIF4A KIFC1 LGALS9 LIPG LMO2 LNPEP LPP LUC7L MAD2L1 MAP2 MCL1 MDK MELK MMP10 MMP9 MNS1 MX1 MX2 MYH11 NCALD NCAPG NCCRP1 NDC80 NEK2 NUSAP1 OAS1 OAS2 OASL PALLD PARP10 PBK PCLAF PHACTR4 PIMREG PLAT PLSCR1 PRC1 PRR11 PSMC3IP PTPRU RAD51AP1 RASL11B RHOB RHOU RIGI RRM2 RSAD2 SAA1 SCARA3 SDC4 SH3PXD2A SLC15A3 SLC16A2 SLC26A4 SLC39A8 SLC3A2 SP110 SRGN STIL SYNC TACC3 TACSTD2 TFRC TGFB3 TK1 TMT1A TNFSF10 TNFSF13B TOP2A TPX2 TRIP13 TSPAN13 TYMS UBD UBE2C UHRF1 USP18 ZWINT
